Gene lists read by software from the paper's tables and supplementary files (Rummagene). Names were converted to human gene symbols, whatever the organism studied; row order is not kept.

Genes (5): JAG2, AURKA, HMBOX1, FBXO47, RPA1
Column: ad-12-5-1304.nxml--Targets
Caption: tRFs have been found to be involved in the regulation of digestive system cancers (**Table 2**)  tRFs in cancers-FBXO47JAG2HMBOX1AURKAeIF2αRPA1

Paper: PMC8279533
